Paper: PMC9855777
Source: Rummagene, which extracts columns of genes from supplementary tables. Genes are given as human symbols even where the study used another organism, and not in the table's order.

Column: biomedicines-11-00029.nxml--Unnamed_0
Caption: significantly downregulated in simvastatin-treated compared to the control cells (Table 1, Table 2 and **Table 3**)  List of significantly downregulated genes (fold change < 0.5, n = 3) in PC-3sim compared to PC-3co cellsPLAUITGB4ITGA3LAMC2FUT8CDC42BPASEMA4BAJUBACDH11FERMT2CEACAM6LAMA4SLIT2SHHSTC1VEGFCFYNCDH7DLC1KRT16COL17A1FAM110CCDH13KIRREL3ECM2HBEGFPDGFRAKDRPCDH9FAT4MMP10ITGA8PSTPIP2PRSS2CADM2SEMA6DEPHA3TNFAIP6TNFSF18STRCHGFFSCN2DACH1CD96PITX2CDH12ACVRL1CCL25
Genes (48): PDGFRA PSTPIP2 KRT16 ITGB4 CD96 ITGA8 TNFAIP6 MMP10 ACVRL1 ECM2 TNFSF18 STRC SHH SEMA4B CADM2 FAM110C PCDH9 HGF FAT4 SEMA6D CDH13 KDR COL17A1 CDH12 CDH11 LAMC2 PITX2 CDH7 VEGFC ITGA3 FYN SLIT2 HBEGF CEACAM6 EPHA3 PLAU DLC1 FUT8 STC1 LAMA4 FSCN2 CDC42BPA KIRREL3 FERMT2 CCL25 DACH1 PRSS2 AJUBA
